Paper: PMC5314619
Source: Rummagene, which extracts columns of genes from supplementary tables. Genes are given as human symbols even where the study used another organism, and not in the table's order.

Column: 12862_2017_Article_901.nxml--Gene
Caption: of TLRs did not undergo selection divergence during cetaceans’ divergence from terrestrial ungulates (Table **2**)  Results of Clade models testing for divergent selection among codons between Ungulate (Clade 0) and Cetacean (Clade 1)GeneTLR2TLR3TLR4TLR5TLR7TLR9TLR10
Genes (6): TLR10 TLR2 TLR3 TLR5 TLR7 TLR9

Column: 12862_2017_Article_901.nxml--Unnamed_0; 12862_2017_901_MOESM4_ESM.xlsx-Sheet1-Table_S2_Mapping_of_significant_positively_selected_sites_that_are_concordant_between_M8_and_SLR_method_to_key_TLR_domains_and_motifs
Genes (7): TLR10 TLR2 TLR3 TLR4 TLR5 TLR7 TLR9
